Paper: PMC5058701
Gene lists read by software from the paper's tables and supplementary files (Rummagene). Names were converted to human gene symbols, whatever the organism studied; row order is not kept.

Column: oncotarget-07-30561.nxml--Gene_Name
Caption: The 4 increased and 6 decreased genes with their functions are shown in Table **2**  Function of selected genesHOXA10CLCA2AKR1B10FABP3SCGB1A1PSCAPGCPRSS1TFF1SPRR1B
Genes (10): PSCA, AKR1B10, PGC, SCGB1A1, SPRR1B, PRSS1, CLCA2, FABP3, TFF1, HOXA10
